Gene lists read by software from the paper's tables and supplementary files (Rummagene). Names were converted to human gene symbols, whatever the organism studied; row order is not kept.

Genes (11): ATP5PF C12orf57 C3 C4A C5 C6 C7 F2 F3 F5 PSMD1
Column: 41598_2021_87993_MOESM1_ESM.docx-3-Table_S4_Bond_Lengths_for_compound_1b
Caption: 2 h. The NMR spectra of the synthesized compounds are given in Supplementary Figs. **S1**  Supplementary Information

Genes (8): BBS9 C2 C3 C4A C5 C6 C7 PSMD1
Column: 41598_2021_87993_MOESM1_ESM.docx-4-Table_S5_Bond_Angles_for_compound_1b_1
Caption: 2 h. The NMR spectra of the synthesized compounds are given in Supplementary Figs. **S1**  Supplementary Information

Genes (6): C3 C4A C5 C6 C7 PSMD1
Column: 41598_2021_87993_MOESM1_ESM.docx-6-Table_S7_Torsion_Angles_for_compound_1b_1
Caption: 2 h. The NMR spectra of the synthesized compounds are given in Supplementary Figs. **S1**  Supplementary Information

Genes (8): BBS9 C2 C3 C4A C5 C6 C7 C9
Column: 41598_2021_87993_MOESM1_ESM.docx-6-Table_S7_Torsion_Angles_for_compound_1b_2
Caption: 2 h. The NMR spectra of the synthesized compounds are given in Supplementary Figs. **S1**  Supplementary Information

Genes (10): ATP5PF C12orf57 C4A C5 C6 C7 C9 F2 F3 F5
Column: 41598_2021_87993_MOESM1_ESM.docx-6-Table_S7_Torsion_Angles_for_compound_1b_3
Caption: 2 h. The NMR spectra of the synthesized compounds are given in Supplementary Figs. **S1**  Supplementary Information

Genes (11): C7 CD82 CKLF NR4A1 NUCLEOLIN PLAC8 POLR3F POLR3G POLR3H SUPT20H TBL1XR1
Column: 41598_2021_87993_MOESM1_ESM.docx-6-Table_S7_Torsion_Angles_for_compound_1b_7
Caption: 2 h. The NMR spectra of the synthesized compounds are given in Supplementary Figs. **S1**  Supplementary Information

Paper: PMC8110578
